Paper: PMC7771093 (part 1 of 2)
Gene lists read by software from the paper's tables and supplementary files (Rummagene). Names were converted to human gene symbols, whatever the organism studied; row order is not kept.

Column: 12920_2020_Article_827.nxml--The_potential_upstream_regulators
Caption: was an important regulator which affected multiple perturbed pathways among three RCC subtypes (regulated **2**)  The expression patterns of recurrent upstream regulators associated with multiply pathwaysTP63TP53TGFB1IL15TNFIFNGSPP1STAT3
Genes (8): IFNG TGFB1 IL15 TP53 STAT3 TNF SPP1 TP63

Column: 12920_2020_827_MOESM5_ESM.xlsx-Upstream_regulaters-Upstream_Regulator
Caption: and the potential upstream regulators for each subtype-specific altered pathway were identified (Additional file **5**)  Additional file 5: Table S5. Potential upstream regulators
Genes (91): TP63 E2F1 EGR1 GLI2 CEBPD CEBPA BCL6B HMGA1 TAL1 PKNOX2 STAT1 HNF1A TFAP2A TSLP IL18 MDM2 EPAS1 IL27 TSC22D3 NLRC5 CCND1 RB1 RBCK1 STAT3 WNT5A RELB EHF MECP2 NCOR2 IL10 CSF1 CEBPB TFAP2C CUX1 HIF1A SPI1 RUNX1 IRF4 CDKN2A BCL6 TGFB1 IL15 HDAC1 EGF TCF4 BMP7 E2F4 SIM2 KLF5 PTTG1 ID1 HGF MYC CXCL12 CD40LG MYB TNFSF14 JAG2 KDM3A IL32 SPDEF TWIST1 FOXM1 IFNG BRCA1 WNT3A TP53 FOXC2 IRF1 TP73 PHB1 NOTCH1 IL1B NUPR1 HNF4A PML SPP1 WT1 IL1A KLF6 PRDM5 POU5F1 IL6 EZH2 GLI1 LEF1 IRF3 TNF ERG EBI3 MYCN

Column: 12920_2020_827_MOESM1_ESM.xlsx-ccRCC-Hugo_Symbol
Caption: expression of pathway genes of kidney cancer from TCGA, encompassing 485 ccRCC, 273 PRCC, 8**1**  Additional file 1: Table S1. Differentially expressed genes within pathways
Genes (2187): RPL28 EPX TNFRSF18 GMDS DDC SETD2 CDC25C ACSS2 NDUFB9 NECTIN4 MYH14 NCOR2 PDGFRA GM2A ITGB6 DCPS FN1 PRKAR2A PDE6G COX10 CHST2 VCL GCH1 THBS2 LAT TPM2 CNTFR G6PC2 OSM OCLN ADI1 GALNT14 CCNB1 TJP2 ATP6V1H GRIN2A PRKCZ BPNT1 LIMK1 FGD3 CD38 RPL11 RPS15A BCL2 PSMB9 BCR GRIK2 GIT1 UGT1A6 TYMP KLRC4 STX4 CDH15 IFNGR1 CHRNE MME SLC6A3 PDE11A APC2 NCF4 TAF13 AREG ENTPD1 C3 CA8 C7 PGAM1 CDK1 ENTPD5 ADORA3 DNM3 IFNAR2 ENDOG KRT18 ITGA2 SARDH ACLY GAD1 PEX11G ANAPC13 F12 ALDH1L1 BDKRB2 F7 COX8A P2RY14 UCHL1 TAS2R14 PDE4C PLOD2 MAP4K1 SOCS2 UBE2C RPS23 HS6ST2 SCNN1G DNAH3 MAP3K6 OSMR PDSS2 H2BC15 NTN1 HIP1 DNAJC6 ITPKA H2BC21 LYN TK1 SETDB1 DGKB ITGB4 EDAR INHBA MACROH2A2 WEE2 XCR1 CHUK ASAP2 PFKFB3 LPAR1 ITK CYP4A11 ITGAL DUSP8 WNT10B LDLRAP1 SELPLG MARCKS HSD17B7 RBPJ DOCK1 WNT11 MGAT3 DGKA HLA-E C5AR1 MIOX TG NLGN3 ULBP3 ICAM1 BIRC3 IL24 ALDH7A1 CD247 MYH3 KMT5C ACVR1C CPA3 JAG1 NFASC PGF ST6GAL1 PSME2 PMM2 HLA-C GALNT16 CXCL5 PLCE1 ABCA9 PRKN NMUR1 IRS1 IDI1 VPS37B TLR8 AGAP2 DUSP10 MYL3 UGT1A1 UQCRC2 TRPC1 FPR2 HSPG2 DEGS2 LPAR6 GABRR1 CCNE2 PLCG2 RPL13 TNFRSF1A SC5D C1QB SH3GLB2 PCCB CASP8 CDS1 PTGER3 FCGR2C CDO1 CXCL9 AIM2 LTBP1 MASP2 ACADL CD3D RPL35A CIITA PCK1 OR51E1 NME4 GRPR PDIA4 MAN1A1 B3GALT1 FANCL NME5 GABRB2 GCNT2 FGF20 CA2 LAPTM4B IL11 TNFRSF10D SH3GL1 RPL38 MS4A2 GUCY1A1 CR2 TENT4A HLA-DRB1 RPL10 FPR1 ACOT2 PLCD1 STX16 PTGS2 FGR ADRA2A PDE4B GNB4 HSD17B10 CCL22 PGLS ADRA2C ENPP6 EREG TNFRSF4 MGST1 NEDD4 ASAH2 RPS16 PRG2 RUNX1 INSR MARCKSL1 IFITM1 ABCA4 CPS1 P2RY8 MECOM GNA13 E2F2 SPHK2 DYNLL2 CD70 COL6A3 RPL17 NDUFC2 CA9 OGG1 SLC8A1 SYK GAS1 MPV17 SPRY4 AVPR1B CXCL10 PYCARD DUSP7 EDA2R SPI1 IRS2 F2R LAMA2 LDHB IL9R MAOA RPLP2 CHRNA10 ATP2A1 NME1 PIGL RHOH OR1L8 ATF4 SPIRE1 SMAP2 SELE GLB1 TAS2R19 ACSL6 ITPR2 H2BC9 DPYS PHYH ACP3 TUBA1C AFMID ABCA6 TUBA3E NFAT5 IL2RA POMC DUSP9 AP1M2 TRAF1 FGF11 C1R NEFM GLUD2 LTB4R SLC11A2 KLRC2 DARS2 BMP8B GCDH GSTZ1 PGM2L1 CD6 ATP1A1 RPS27 HCLS1 RAMP2 PRPH WEE1 ACACA CHRNA5 FABP6 STAM2 RPL36 THBS3 CCR7 CEL CD79B DUSP2 CACNA1A ITGA3 ATP1B3 PPP2R5A TUBA3D ENO1 IFI30 ALOX15B ACOX2 RRAS ISG15 GNAZ TUBB1 KIR2DL4 ATP2B4 LRAT IL13RA2 CTSK RAB5C NFATC2 PPP1R3B GPT CD33 PDE1A MAP3K8 LDHD PFN2 ADSS2 IL10RA RPS27L HYAL3 TLR3 GRHPR SH2D2A SCD5 SLC11A1 FZD3 ACAA1 CD8B PSMB8 NFATC4 TUBA1B ABCA3 SEMA4A ASAP1 CX3CL1 DAAM1 LHPP CSF1R HSD17B4 E2F1 GNAL H3C6 ADCY3 ITPR3 TUBB3 FAS ACVR1B LAMC2 GLDC H3C10 CPT1A HADH AGXT2 SGPP2 ST8SIA5 HLA-DMA CYP2C9 PER2 NOG HHEX ATP6V1D CCL16 IFNLR1 CD36 WASF1 PSD3 BMPR1B HLA-DRB5 BDH2 GUCA1B PANK3 RENBP CD22 TNFSF18 PPP2R2C SOAT2 MYLK3 ACO2 GNMT RPS4X CXCL1 DFFA CLDN11 GABRR2 CXADR TAP1 ATP5F1A ACTN2 LARS2 H4C9 NPC1 FMO2 UPP2 CSAD LPL GCNT1 DNMT3B ACSL1 ID1 PRKCE GCNT4 EGFR CDK5R1 ELMO1 AGMAT KCNMB4 BCKDHB RPS18 LPCAT2 PNP POLR3G CYP2D6 SMC1B RDH5 CAT SEMA3F FZD5 RPS24 PC HTR1F RPLP1 B4GALT6 HIBCH DGKD RPL6 DHH DDIT4 MYO10 MDH1 LRRK2 RIGI CYFIP2 HS3ST2 PSD RELT VASP ERBB4 IL1B LBP FTCD RPS17 DMGDH VAV1 CDH1 PAPSS1 EXTL1 CLDN3 PEX7 CSK CDKN2B ST8SIA1 ICOS SDC1 PTS SEMA5A NCK1 PDGFRB ASNS CD80 FCGR2A CLDN16 TNFRSF25 NADSYN1 BMP2 CACNB1 GUCY1A2 CARD8 PSMB10 ETV6 MCM5 MMP1 ENTPD4 PANK1 P2RY6 PLXNB3 SSTR1 IL4R B3GAT2 POLR2J3 PTPRM HACL1 HMGCL CHSY3 DAG1 FADS2 C4A PLCB2 MTHFD2 SEMA4C H3-5 HTR6 PKLR KLKB1 IQGAP2 PLTP HSPA8 AKR1B10 NODAL PTAFR RPL24 STX18 LTA GSTM5 POLR2J2 NOD1 GRM3 ANGPTL4 RASGRP4 KCNJ11 TYROBP ACOX1 RPL18A SNAP25 DARS1 FPR3 CACNB4 PTGFR VAMP5 ATG12 REN CTSS SDC3 KLRK1 SERPINC1 BRCA1 GRIN2C MTHFD2L GNGT2 SLC2A1 TNFSF4 RPL23 ATP6V0D2 CA4 PEX2 CCR8 TAS2R5 CYP8B1 WNT5B VWF AACS CPT2 B4GALNT1 ATG4D IL12RB1 TBXA2R MASP1 SELL KDR CACNA1H FXYD2 BIRC5 IL6 ATP5PF CMPK2 ADORA1 STS GALNT6 F2 TSLP RAPGEF4 EBP SRM HAO2 ADRB1 NR3C2 CNTN1 APP ITGA8 LY96 SERPING1 ACTG2 SREBF1 HLA-DRA HS3ST1 MYH10 GP6 FGF1 ITGB3 ARHGEF4 CYP3A4 LRP6 PTH1R PLAUR MGAT5 STEAP3 WNT10A SH3KBP1 IL20RB PPARD RPL27 ITGAM VEGFD CDC14A AMT ARHGAP5 ACVRL1 H2BC11 SLIT1 SLIT2 TUBA1A ADCY2 RPL9 TP53AIP1 GAPDH NDUFS2 F11R SHC2 CLDN7 GALNT9 NEFL ETNK2 LPGAT1 AK1 PRPF40B HCST XCL2 GIT2 MKNK1 EPHB2 RPL37 ACACB WNT2B ST6GALNAC3 POLE2 UGT8 SDS UBE2QL1 CCR1 SFRP1 ATP6V0D1 DUSP1 RPL35 APIP RASGRP3 PSMD6 PYGM LRP1 SLC27A2 PREX1 LDHC CPE ATP5MG GNB3 DRD4 CYCS COL6A1 UCK2 PLA2G1B C3AR1 HRH4 ARNT2 TFPI CHST15 ABCD3 MAD2L1 NDUFB2 RYR2 GALNT5 NCK2 SERPINF2 HK3 ABAT RPS8 PDE1B CCR5 CYP4F3 ABLIM1 NDUFV1 STX19 ATP2B2 ERO1A TACR1 SHMT2 ASIP ICAM3 GABRD ATP6V1A IL21R GSTO2 GRIN2D IL18R1 NME3 ADH5 RELN FCGR3A REST TNFAIP3 PARD6B PFKP PAK4 TNFSF14 FGF18 LEPR GRM6 ABCC3 PFKFB2 FCGR3B GABBR2 GNG7 AGT ITGA10 HAP1 RPL27A CCL3L1 OXCT1 SCIN CDC6 ENPP2 ABCB4 PPARA AGPAT4 EPN3 ATP5F1C BBC3 NOS1 EDN1 KISS1R HRH1 ABCC5 HSP90AA1 RPL36A LIPG LAMP1 RELB BLNK H2AC8 KCNMA1 SH3GL2 CYB5R3 ALAS2 PIP4K2C ARG2 UNC5A UBE2I PYCR1 ACAD8 ADA CHPT1 ITGAX PLK1 RPS21 SNCA SCTR COXFA4L2 CHRNA6 ZBP1 DUSP14 DNASE2B ARAP3 ABCA1 FBXO43 RAD54B WNT6 GATM SF3A2 KAT2A COL4A2 TLR2 ENO2 RALGDS PTPN7 CCL3 ENPEP NME1-NME2 SHMT1 PSTK TAP2 ADH6 PLXNA1 PATJ ACADSB FHIT ACTN1 SORD MAN2B1 ATP5MC1 CXCR5 NRXN2 MAN1B1 COL1A2 PLPP2 GLYCTK H2BC12 COX5A GABARAPL1 ITGB2 BHMT MAP4K4 GALNT12 FZD4 TAS2R20 SRGAP3 LRRC4C DCXR GLI1 DHRS4 PALS1 NKD1 JAM3 PARVB PROC CCL20 PDE6B NUDT12 AP1S2 SGCB FLT4 PTPRR MADCAM1 PMAIP1 ADCY10 EFNB2 NLGN1 PRPH2 COL3A1 UBE2D2 HACD2 C1QA GYPA PRKCI CDH5 TREX1 LCAT OAT ASS1 SGCG PRPS2 ATP5F1B GNRH1 ITGA7 GPAM NAIP ADCY8 C8G MDM2 RPL12 INPP5D NTRK3 CHEK2 TGFB1 PIPOX PKMYT1 PLA2G2D SGMS1 LILRB3 NLRC4 ITGA4 FZD7 ACSM5 PDCD1 FGFR2 ACP6 MAPK8IP3 AMH PDCD6IP NDUFB3 SFRP4 UQCRHL EIF4EBP1 PEX3 HSPA1A OPRL1 MMP14 TUBB6 COXFA4 MAP4K3 PSAT1 TGFA DKK2 P4HA2 TAS2R10 CANX PCK2 NMNAT1 ADK NCF2 CCNE1 PTPRN ELOVL2 OPLAH PLA2G4A HMGCS2 MYH15 PIGR SEC61G TNFRSF13C RARB DGAT2 PIK3R5 PDHB CD3G MALT1 IL18 CKMT1B CHRNB1 CHIT1 TSHR FOXA3 TPP1 GOT2 NFATC1 NEFH APLNR CAMK2A ATP1B1 CD79A CLDN19 GP9 MICB ACSL5 UGT2B7 NMNAT3 REC8 FMO1 SUCLG1 SEMA3A TTN SOD2 ACSL4 CCL18 PLXNA3 DGKH CCNB2 LLGL2 PPP2R2B UQCRFS1 BTK SLC4A4 LPAR4 ATP1A3 P2RX6 IL7 CXCL12 SHH MBOAT2 NFKB2 THOC1 GNA15 EPHA3 PLXNB1 P2RY1 OR52N4 FOXO1 EPB41 GCK SUCLG2 G6PC1 PLAU XCL1 ADRA1D GALNT1 HYAL1 XYLB VNN2 SESN2 AP3S1 CFD IL1A SORT1 TNFRSF1B BUB1 CD5 DCN TBXAS1 ATP6V1B1 PLXNC1 ALDH2 ALDH6A1 HARS1 KLRC1 PRKX AMDHD1 PLCB4 GNPNAT1 GRK5 CHDH NDUFA5 IRAK3 APOA1 PIK3AP1 HSPB1 AHCY CRB3 UQCRC1 TFDP2 FABP1 PIWIL4 CSF1 KLRD1 TNFRSF14 PGAM2 ACAT1 EPO CEBPA EPHB3 H2AC17 TRAF2 NDUFA6 ABCA8 RPS6KA6 FGF7 HSD11B1 PDCD1LG2 CDKN1C ITGA1 TRIP10 DLL1 FZD9 CHST1 H4C8 TNFRSF10B CNTNAP1 AMY2A NUMBL PLPP1 GPR37 CACNA1E TNFRSF13B FGFR3 COL6A2 GALNT17 VAV3 HTR2B OXTR ATM ADORA2B GNGT1 CD40LG EPHX2 SDHB CD4 COL5A2 ADH1B ENPP3 LAMP3 IL12RB2 COL1A1 CRYL1 PLOD1 FLT3LG MPI HLA-B CYP26B1 ULBP2 ITGB7 ALDH3B2 AGXT IL4I1 B3GNT3 NLRP1 PSME3 L2HGDH CTH ADRA1B UNC5D UBC CXCL2 PIK3R3 B3GNT5 SULT1A2 ALPI NOTCH3 SLC27A4 AICDA MCM7 DNM1 PARVG KAT2B IBSP JAG2 CD82 ALDH3B1 ACSS1 NEU4 DBH OGDH F2RL3 JUP EXO1 ST3GAL5 C2 IL6R HES5 KLRC3 QPRT CTLA4 GALNT2 UGT1A3 CYP17A1 P4HA1 H2AC11 CDC25A HSD3B7 SGO1 HLA-DPB1 STAG3 HLA-DMB GPX2 CBR3 ALDH1A3 IDO1 CASP5 ACY1 RPS13 TPM1 CD276 NCR3 TLR4 TP73 ALDH9A1 CNR1 CCL3L3 NNT TYMS EXOSC5 AKR1C2 SAT2 PTCH2 WNT5A AK3 ERBB2 RPS19 IGFBP3 A4GALT HS3ST3B1 ATP6V0A4 MNX1 TAS2R4 MEFV CTSZ CYP27B1 DLAT AXIN2 LEF1 RFC2 THBS4 H2BC5 GSTT2 HGD EDNRA IL22RA1 CYSLTR1 ALDH1B1 NR3C1 FCER1G SEMA6D AKR1C3 HLA-DQA2 PLD2 GPX1 FTH1 CACNA1F NCR1 NEDD4L GALM NDST3 INPP5J IL3RA CNTNAP2 DTX3L F2RL2 TUBB PDHA1 CD2 FUT3 LMO7 F2RL1 TICAM1 DHRS4L2 P2RX4 CX3CR1 LTB4R2 NFKBIE XPA COL4A1 PLG AQP4 PPARGC1A PROS1 UQCRH TCERG1 EPAS1 PTTG1 AHCYL2 ALOX5 CYP2C8 ABO VPS37D CXCR2 GUCY1B1 ATP6V1G2 PRKCD ALDH5A1 RDH16 GAMT HSD17B6 CHRM4 LAMB4 PSTPIP1 FUT7 MPZL1 FGF9 PIP4K2A FAU RPA4 XRCC2 ABCG2 DLD PHGDH ACE NCAM1 PIM2 FMN2 PML ISYNA1 RFC4 SUOX ABCA12 KLHL13 CDKN2C PIWIL1 PARD6A UNC5C PTGDS TNFSF15 CYC1 CD9 HSD17B3 MDM4 VCAM1 LIG4 VEGFA CHRNB4 ASAP3 TRAF5 YWHAH IL15 TNFSF12 RXRG PHKB CD8A ROBO2 BAX IRF3 SERPINE1 CLDN9 ABCG4 CD226 PKM RAB11FIP2 MAGI3 LYPLA1 MID1 XRCC3 FGA KIR2DL1 ACOT1 HADHB HLA-DPA1 SIGLEC1 THPO FASLG SLC38A3 PGK1 CCL15 CTF1 AIFM1 GPT2 PRODH CDKN2A CCR6 HS6ST1 L1CAM H4C11 CXCL13 CALCRL ADSS1 LAMA3 BMP6 CD74 CCR2 SHC1 RAC3 TFAM LIG1 NARS2 ARHGDIB CD3E BDKRB1 SHC3 COL5A3 ALDH3A1 ALDH1A2 CASP3 DAO GLRB TCIRG1 FCGR2B ARPC1A THRA DIAPH2 SEMA4B BTC GRIA4 DLL4 POLR3B QDPR FDFT1 C1QC CD63 MS4A1 KIR2DL3 NOD2 HSPA2 RPS20 SRR HK2 CCND2 DRD1 CKMT2 TGM2 TNFRSF17 AQP7 SEMA6A RET CDK7 COL4A4 CCL23 PAK3 BRCA2 RPL19 ITPKB PRKAR2B CDC14B COL6A6 F8 YBX3 PLCD4 HSD17B12 FAR2 ATP6V0E2 ATP6V0B HLA-G CD1D HNF4A MGLL PPIL1 CXXC4 CES2 TAPBP RAET1E GMPR NLRP3 NPY5R NMNAT2 ARHGEF6 NTRK2 BDNF GFPT2 MCEE P2RX7 HLA-DQB1 CADM3 SESN3 TGFB3 TNFRSF11B CLDN14 ALAS1 TUBB2B VTN SLC25A5 CHST11 CLDN4 MPG TP53 RAF1 SPRED1 B3GNT4 SH2B3 GRID1 CCR10 GJA1 AQP1 ACADM PINK1 RASGRF1 CA12 SEPHS1 CCNA2 RHOD PGR ZFYVE9 UST IL2RG NOTCH1 CDC20 MET OGDHL MMP9 GGT6 RPS28 SQLE FABP5 LDLR FGG CPOX JAK3 INHBE CDH4 B2M TM7SF2 GRIK4 MAPK10 DTX1 MAGI1 KIR3DL2 AMY2B CD99 PRLR MAP3K20 HMOX1 PHKA2 H2AC25 CAV2 CYP3A5 PRF1 PAH IMPDH1 CAMKK1 GADD45G UNC5B CSF2RA EGLN3 KIT CYBB MGRN1 TNN TLR6 FH GNA14 ACAT2 PPP1R1A GPD1 EFNA3 S1PR5 PFKFB4 LSM3 EGR1 TNXB NRP1 DHDH CD40 SORBS1 ASIC2 P2RY13 RDH12 MTOR SMAD9 GPD1L CLDN18 LIPE GTF2H2 RPS11 PLEKHO2 S1PR1 COL11A1 CXCR3 HAL ALOX12B ACSM3 SH2D1B GBGT1 RAC2 DUSP5 ALDOA PRKCH MAPT RPL39 CYP39A1 LAMC1 TLN2 IDH2 LCP2 PAK6 ABCB6 SGPP1 PPBP SEPHS2 CH25H TNNC1 LDHA FLT1 NPR1 CCL4 GCAT B3GALT2 MMP7 GZMA CTSE PSD2 ADH1C MAP3K12 CARS1 VHL SERPINA5 SLC25A4 CD1A NUDT9 RPS27A RPL22L1 GRM5 FBP1 CYP51A1 SIPA1 AZI2 FMO4 MAN1C1 BCAT1 ABCD1 LFNG CACNA2D4 CLN5 RNASE3 TDO2 ODC1 CAB39 PAFAH2 RPS5 TNFSF8 BHLHA15 CD27 SH2B2 HMGCR GLS2 CYP3A7 GRIK5 CKM SPHK1 CYP2J2 DNAL1 SELP CCL4L2 FGF14 EHD2 EME1 COL4A6 DOCK2 DNAH1 TNC SLC18A2 LEFTY2 HSD17B8 IDUA IFNG AHCYL1 HNF4G PRIM1 KCNQ1 PFKFB1 GADD45A PRKCQ SDHC DHRS9 MGAT1 CAPN2 EGF F11 AASS DRD2 CACNA1G TNFRSF6B ADORA2A NEIL3 CARD11 TLR1 MMUT MYBPC3 CTSV ALDH4A1 CFH RAD54L P2RY10 SEMA5B RAMP1 SEMA3B OR51E2 F10 RPS15 CYBA TRADD GNG11 NT5C2 GLS VTI1A IL10RB FYN ACAP1 S1PR4 SULT1A3 GRAP2 ATP5MC3 EFNB3 EPHA1 MYL5 GRM1 STING1 NOS2 EPHA7 SFRP2 HCK ABCG5 ICA1 EFNA1 CPT1C CBLB ITPR1 HACD1 ATP6V1C2 PITX2 CHST14 ACTC1 ETS1 CCL2 TPI1 ETV7 PFN1 HS6ST3 ABCD2 LTBR NRG3 EPB41L1 CD34 HLA-A PRKCB FBXO2 IRF7 FABP7 CD28 H2AC18 P2RY2 PDE7A GABRP EHD3 HDC GALNT3 NPY1R GDF7 PF4V1 TNFRSF9 HPGDS IL1RAP TPMT ERCC5 GIPR LIPC SNRPA RPL23A CREB3L3 RAB31 NCAM2 RARA HS3ST3A1 TUBB8 GABRQ CLDN10 CHSY1 MC1R PRKCA CD244 USE1 EPHA6 HSD17B1 CXCL16 CCND1 CKB SCNN1B FCGR1A ARRB2 MYC GRM2 OLR1 UGT1A9 GRIA1 LIPA DNA2 F3 DDB2 UGT2A3 DGKZ AURKA ARHGEF1 PFN4 CHST12 SNAI1 TAS2R31 SDC4 SLC8A3 ENTPD8 PRKAB1 SETMAR PTGES2 SPDYA COX4I2 PXMP4 SUMF1 RPL18 MAPK8IP1 FUT6 CARD9 GADD45B PLA2G5 ALDOB H4C5 COL11A2 CRHR2 PDE7B SPTLC2 PNPLA4 FARP2 TUBB2A STX1B CR1 UXS1 GAL3ST1 PYGL HLA-F ITGA5 TRIM21 HSD17B2 MAPK12 NT5C3A ST6GALNAC5 GNAI2 TLR7 COX7B IKBKE AQP3 RAB11FIP4 AUH NTRK1 WASF3 PTPRC IL18RAP AGL VANGL2 PCCA CDC7 PTPN6 CSNK1E CYSLTR2 RDH10 ARHGEF7 KITLG ITGAD AADAT HIF1A OR2A4 CROT IFNGR2 VCAN CCR4 IFIH1 FUT4 PTGES TTK CHST6 NDUFS3 GCNT3 RPS7 CYP1B1 NRG4 CLDN20 TNFSF10 FGB ARPC5 CREB5 TUBA8 PRICKLE1 RPL34 PTCH1 PRPF3 CBLC PDGFD VAMP1 ACTA2 CSF2RB CD68 HSPA1B AK7 AK5 GGH PXMP2 CD19 IPMK DTX2 RPS25 COL5A1 E2F5 RPS3 C5 TNFSF11 NR4A1 NCF1 MCCC2 CTNNBIP1 GYS1 AKR1B1 GRIK3 NDUFS8 CYP21A2 PNPLA3 THRB KCNMB2 AMY1A ABCC1 OXCT2 GOT1 TKFC FECH ACO1 CBR1 PECAM1 KCNB1 NGFR GTSE1 EPB41L2 IQSEC3 NAGS TLR5 GSR TNFSF13B CNDP1 PRODH2 ENGASE STAT2 CASP1 GNB5 RRM2 RPL37A NCKAP1L IL2RB LCK SH3BP2 SDHD NDUFA9 CADM1 GRM8 ACHE CASP9 H3C4 CGN ABCG1 CDC45 CXCR1 CHST13 PLOD3 DERL1 ABLIM3 ARPC1B CP GSTM3 GLI2 WNT1 DSP NR1H3 NARS1 ADCY7 ST3GAL4 CTSH CDC25B SPRY1 CXCR6 MAP3K14 PFKM KIR2DS4 IQGAP3 H6PD NR5A2 IL12B PTGER4 RNASEH2A AKR1C1 RNF125 ALDOC ENTPD3 FZD6 RASSF5 DAPP1 DBT TNFRSF10A NNMT ADCY1 DAPK2 HAGH ATP5PB PEX26 TREH POLR1E HRH2 LAPTM5 PCYT2 ABL2 AVPR1A SRD5A3 ENPP1 IVD PLCG1 BMP7 RYR3 RALBP1 ZAP70 DHCR7 SERPINA1 PDGFA PHKG1 WNT7B STAT4 NAPSA CSGALNACT2 PARP3 GPR156 CDH2 NKD2 CD37 WNT3A TNNC2 SCNN1A UBE2L6 ASAH1 TAF7L SLC25A10 CACNA1C FUT2 PPP1CC LPCAT1 RPS2 MAPKAPK3 RASGRP2 CHRNA1 GZMB ALDH3A2 GK PPP1R3C PLA2G7 POLR1D EXOC3 GPX3 EXOSC7 CAB39L NGF CLDN15 RPL8 WNT9B STK4 NFKBIA PGD SMPD1 ACSS3 CDH3 TBL1XR1 FZD1 H2BC13 MCHR1 SEMA3G CD48 TICAM2 RIPK2 HSD3B2 SEMA6B STAT1 BCO1 BMP8A KCNMB1 TJP3 PLXNA2 FBXW7 HSD11B2 SPCS1 VEGFB CFB EDNRB C6 WNT2 DUSP4 CYP19A1 ALAD ELOVL5 WAS DPYSL2 FGF17 MCCC1 IL15RA CISH GDF6 SLC8A2 NME6 HLA-DQA1 CCR3 AVPR2 LDHAL6A GPR35 MAPK11 CD86 NDUFS1 CD14 CALD1 GRK3 TNFSF9 AOX1 HLA-DOA RPL21 RPL41 WNT4 GABRE SH2D1A CALCR RPL30 HPD PIGQ CD72 P2RY11 P4HA3 PIK3CD BUB1B VEGFC PPA2 PIP5K1B GABBR1 DLST SPN OR2A7 CSF3R SCD SULT2B1 GNAI1 KIR3DL1 PTCRA HLA-DOB CHRNA3 IL10 SUCLA2 DNASE2 TXNRD2 SLC27A5 ST3GAL6 CCR9 C1S FMO5 CCL28 INHBB DBF4 RAPGEF3 BLM CCL17 MEF2C ECHS1 PIK3CG CD44 H2AB1 CAV1 TCF7 VAMP2 HMMR RAD51 SETD7 CYP2S1 GPAT2 GNA11 PTGDR UGT2B10 MAOB PDIA3 TNFRSF11A HIBADH CD7 BDH1 LTC4S TYK2 LAMA4 TAS1R1 MAGI2 CYP2E1 ENTPD2 CA13 CTSW MTHFD1L GNG2 GUK1 MFNG VIPR2 MIF CXCR4 CKS1B HSPA6 RAB11FIP1 NAT2 GP5 BID RDH11 HPRT1 TLR9 ADH1A KDELR3 NTN4 NOTCH4 PDE6A PAX8 EPB41L3 CACNA2D3 CCL5 ERBB3 NR1D1 PDE8B RPLP0 CXCL11 NRXN3 CACNA2D2 BEX3 GLP1R BAAT BHLHE41 CACNA1I PLAT SLC9A3 STX11 PIGH DEGS1 AMPH LTB ACSL3 ABCB1 ITGB1 HBEGF HTR7 RPL31 SNCAIP KCNJ1 GDF5 DES IL7R

Column: 12920_2020_827_MOESM1_ESM.xlsx-PRCC-Hugo_Symbol
Caption: expression of pathway genes of kidney cancer from TCGA, encompassing 485 ccRCC, 273 PRCC, 8**1**  Additional file 1: Table S1. Differentially expressed genes within pathways
Genes (2122): DBT SLC11A1 MYL6B CACNA1G GSTM3 IRF3 VEGFB POLD2 GTSE1 TUBA1B CRYL1 ADRB1 ATP6V1A RPL36A PTAFR IL4R DUSP9 EHD2 TRIP10 DMD CXCL16 UBE2W CCL28 LAMA3 ATG7 LAMB4 GP6 VTI1A ACSM3 E2F2 EIF4EBP1 PARS2 IFNE DCT CACNA1C PRICKLE1 CDC34 PDGFRA SMPD3 GOSR2 CTH IL12RB1 GPR35 SDS KAT2A PHKG2 ENTPD6 TAS2R5 LCP2 WNT2 PYGB RPS19 GPT DNAH1 CCR5 RALBP1 LCMT1 PAFAH1B2 CSAD PTPN1 CHPF2 RAMP1 STAT6 PROS1 ABCD1 CLDN14 STING1 KDR MS4A2 NPR2 CCNG2 NCF4 IFNAR2 SEMA3C GABRD PHYH TCIRG1 CTSG EFNA3 DNASE2B VARS1 ALG3 HAO2 CAB39L H3C4 AP1M2 H2AJ CALM1 CHRNB1 CD5 IQGAP2 FZD3 SSTR1 ACYP1 GSS RPS20 ABCB1 AANAT HTR1D MEF2C B3GAT3 GAA ITGB7 ENO3 TAS2R31 EDC4 SNRPD2 RPS4Y1 CCND2 SMAD6 CD48 AP1S1 DPYS TNFSF10 TLR9 PIGT OXCT1 MLST8 HAGHL CYSLTR2 BUB1B LEFTY1 BCL2L1 APC IL21R HSD11B1 CFTR NAGLU COL4A6 CFB GP5 P2RY13 CD99 LRP6 CDK5 SLC1A2 NRXN2 HMOX1 FGF9 NIT2 NDUFB2 SNF8 RPS6KA4 RPL12 COX6C RUNX1T1 PLXNB3 CDC25C SCNN1A LNPEP CDKN1A SH2D1B OPRL1 PSMB8 GRIN2C UXS1 ARHGEF12 HSPA6 CNOT6L GALNT15 PFN2 CDC14A SARDH CSNK1E SKIC3 ASIP MMUT SETD1A HLA-DRA GPX3 SUCLG1 APC2 WNT5B ATP5MF NOTCH1 NLRP3 RARB TUBB1 MPST NLRC4 ST6GALNAC1 RFC4 CLDN7 STAG3 CSF2RA EFNB3 NPC1 REC8 PPP1R14A FUT4 GNMT THBS1 CYP27B1 FGFR3 PROC IL12A ETV7 IFI30 PIPOX NUMBL DBH TAS2R10 CHRNA6 HLA-DOB ICOS DTX1 ABCC3 CLDN19 HMGCR ARFGAP1 CKMT2 MAN1A1 ALDH5A1 CXCL12 DGKE MYLK3 LAP3 ADCY4 ENPP7 GALNT16 CLDN6 MAPK8IP3 C1S CD33 C1QC FPR3 CHUK RIPK3 COL4A4 BUD31 ADRA2B DEGS1 PTCRA RPL23 CCR10 TNFSF8 IMPDH1 GNA15 RAD52 BLNK LPL BDKRB2 FCER1G RASGRP4 CTSS AP3B2 RPTOR APLNR S1PR1 SLC25A5 AMY2A ZBTB16 ST3GAL6 SOCS4 ITGA3 CTTN MTHFD2L TUBB NR5A2 ADSS1 CASP3 CD36 DHX58 RPS16 CFD COL11A1 SLIT1 MYLK ITGA8 IL1A TNFSF13B CLDN2 BUB1 MCOLN1 TAF10 SLC25A4 PTPRB TPM4 CXCR6 CCDC12 FMO4 ATP6V0A1 HSPA8 NRXN3 IL17RB COL1A1 KMO CSK SLC12A2 PRKCH CYBA PLOD3 HDAC1 ADORA2A LY96 STAG2 PDGFA NHERF2 MAOA MAPK1 RPS15A PDE2A CD40LG ETV6 GSTM1 RPL6 GAB1 ACVRL1 NEU4 NGFR CCL17 TBXA2R GABRP TLR5 ELOB TNN CADM3 PCCA DYNC1I1 VCAN SRGAP3 PIK3C2A ABCA9 SLC4A4 MYD88 GRM1 RAMP2 AKR1C2 TNFRSF12A HSD11B2 SGSH EPAS1 TNFRSF17 MDM2 RPL23A SSH2 DOCK2 NAPSA CACNA2D4 JAM3 UBE2C TNFRSF1A SPRY2 P2RY2 DBF4 TPI1 LAMC2 CACNA1F NLGN2 EXO1 PFKP RAD51 CLCF1 DUSP4 LPAR6 PIP5K1B DNM1 KLRC1 ADA GLRB KAT2B TREX1 GDF5 RAB3B SH3GL1 GRK6 CR2 POMC OR51E1 NAGPA RAPGEF3 INPP4B SUCLA2 JAK3 GIT1 GNG7 CKMT1A TNFRSF1B LILRB3 NME4 NDUFS7 SLK NR4A1 PRKAR2A TNFRSF8 TNFSF14 NEU1 VAV1 ALDH6A1 GAS1 MAN1A2 RAC1 CTSB CDH5 IRF5 GTF2E2 MAPK12 GSN TLR2 PIGQ ATP6V0A4 LRRK2 MGAT5 SEMA5B STAM2 BMPR1B RAET1G BDKRB1 TEC GRM8 LAMC3 GGT5 MGAM ACOT4 HNF1B ULBP1 EXOC7 ABCA8 EGF NECTIN4 HSPG2 GUCY1B1 ENPP3 LTB4R2 KHK MKNK1 SEMA6A IL9R DGAT2 EGLN3 SGO1 MAML2 CD37 BID IKBKE SHMT2 RAPGEF4 SNCAIP CD82 PARVG ARPC1B AK3 PTTG1 NTN4 ASPA CD1D FABP4 UST STK36 STX16 MCHR1 LIFR P2RY6 PPOX AOX1 ACSL4 EHD4 MAD1L1 CSNK1D DDB2 STX8 RPS17 CXCL1 RPL39 TAF6 KDELR3 SULT1A3 P2RX4 FBXW11 ENPP1 ARRB1 PPARD FECH PTGS2 UNC5B BTC DUSP10 RPL8 IGF1 SHC3 H3C10 GALE SPHK1 UNC5D CLOCK TOP3B CD70 SGMS2 RPS24 ACTC1 CHST1 PRKAR2B SEC62 RPS6KA5 CR1 ITGAD IL1R2 FCGR2B PLPP2 MADCAM1 CDC45 ACE2 NAGS CYBB PIP4K2C SLC9A3 DGKI AVPR1B NEIL3 MAN1B1 FER DNAH3 SOCS2 WNT2B GAL3ST1 PEX7 DEGS2 PRF1 CALCR PSMB6 PSPH TFRC NDST1 PDGFRB CARS2 ATF6 GTF2A1 KLKB1 A2M GABBR2 ELOVL5 GUK1 FUT8 CLN5 NPY5R TFG WNT7B EXOC4 GNG2 NR3C2 GRID1 NTHL1 NANS TLR8 KCNB1 CTSW PARP3 CARD11 IL2RB DHRS4 COL3A1 IL12RB2 EGR1 ST6GALNAC5 ERBB4 PIAS1 SCTR CYFIP2 OSM RELT CD46 VPS37D DNA2 ARNT2 NTRK2 ABCC9 LTBP1 ALDH7A1 SIGLEC1 PLA2G4F BCR ABCA7 VAMP1 NNMT OXTR TCF7L1 SEMA4A RPL27A GM2A PLOD2 XYLB MYL9 SV2A DTX3 BRCA1 POLR3B DTX2 TOMM40 GNPNAT1 FSHR ADORA1 CD3E RAB11FIP4 EPS15 HMBS PLK1 CHST6 TAF4B MAN2C1 HADH ALOX5 GRIK2 RPS21 LDLRAP1 CACNB2 ABCC10 VIPR1 CTLA4 OR51E2 SAT2 TNFSF9 NTNG1 IL22RA1 UPP1 MIOX GABBR1 GCLC ST8SIA5 CD7 CCL5 CYP4A11 RCHY1 UBE2S SERPINC1 CCNB1 MGAT3 DYNC2H1 MS4A1 LMO7 NFKBIE CDH2 IRAK1 LIPC CCL19 HK1 MAPK8IP2 HPSE HSD17B3 CDH4 TUSC3 ATP1A1 COL6A3 PTH1R AP4M1 B3GALT5 RPL14 GSTA2 FZD7 MPV17 ABCG1 PEMT GPLD1 PYCARD HSD17B4 PTGER4 RPL13 RDH10 NDUFS8 CTSA NME1-NME2 ITGB2 AGL CNR1 MVB12A COL6A2 CD14 PSMB3 CHRM3 CADM1 RPS28 ADH6 GAMT RPL38 C9 LPCAT2 TAS2R19 FCGR2C TP53 ATP1A2 GALNT7 VIPR2 HYAL1 ATG4A TAS1R1 XRCC3 CLDN5 VEGFA PSMB9 NFASC ST3GAL1 ALOX12 ACO1 CLDN23 PGR GADD45G CHST12 KCNQ1 ADCY2 RAD54B CALCRL SNRPF ATP1A3 PIWIL4 FUT7 NTN1 FCGR3B PER3 ENPP2 MYH3 ADCY10 CACNA1H PHGDH TTK NODAL C2 CERK NR1D1 RELN AMDHD1 TRDMT1 GTF2IRD1 GNB3 TRAF4 HS3ST1 ACER2 MIF PLCG2 ABCD2 RPL30 CYP39A1 TUBB3 TUBB6 RXFP1 ITPKA RPS6KA1 CCL3L1 CD274 LAMA5 STEAP3 F2RL3 CUL5 DKK1 GCK PRKN HSD17B6 ATF2 CD6 HERC1 ATP6V1F FLNC FMO3 TP73 PPP2R2B ETNK2 MAP4K3 GGT6 NFATC2 L1CAM WASF3 IDO1 MYH10 ALDH3A1 SPI1 PIK3R5 PARVA STUB1 PDE3A PDIA4 TAB2 ADRA1A UROC1 PATJ CHST2 CCL8 AGXT HLA-F SPDYA SDHB B3GAT2 YBX3 RASGRP3 JAM2 UBE2QL1 SDC3 TNFSF15 CLDN9 ACSS2 TRAF6 G6PD ATP6V0C CD226 GRIN3B GLA GPT2 MPZL1 ERCC6 TREH UPP2 BMP6 HRAS GALC ACOT7 LEF1 KCNMB2 UGT2A3 SORT1 SOCS1 SHH EDA2R FPR1 ACY1 DDO NTRK1 SPN UGT2B11 PPARA CAB39 EDNRA XCL2 PLCB4 HSD17B7 LIMK1 ARHGDIA PEX3 CD2 CD22 JUN CXCR4 PDGFB DRD4 NPY1R CCNE2 INPP5E KCNJ11 CPT1B PEX2 TLR6 IKBKG GRIA4 GGA3 MAN1C1 HS3ST3B1 CD86 ADH5 UGT2B7 C3AR1 ABCB9 DHODH STX4 BBC3 EPHX2 TNNI3 TGM2 TAF9B CLDN10 COX4I2 C4A HPRT1 COL11A2 SH2D1A PECAM1 ALDH3B2 ABCA12 HS3ST2 PALS1 LIPA CCL4 ROCK2 PLN RFXANK F12 FZD6 PLPP3 TRPV1 ABCG2 TLR7 IL11 ALDH1A2 ACOT2 ACOX2 KMT5C MAN2B1 AARS2 FLT4 GALNT14 PPP3CB TNFRSF14 TK1 MME CACNA1I HLA-DQA1 SMAD1 RYR3 UGT8 YARS2 GLCE RPL19 NDUFS5 TNFRSF9 RPSA CYP27A1 DPM2 NFKB2 PDE4C AMDHD2 ULBP2 CTSE CXCR1 FASN PKP2 SEMA6D HK2 CYP2C9 HGS FADS2 F7 XPA F3 FOXA3 TUBA1A MAPK8 ATG4D HCK H2BC21 FBP1 CFL2 POLM PSD2 CHST14 SHC4 CYP2E1 KLRK1 APRT NRG1 HAL CAMK2B FAS CPOX AUH POLD1 HS6ST1 DOCK1 HLA-B CX3CL1 TRAF2 UGT1A9 CDA ALDH9A1 PIAS2 NCR3 CNTNAP1 ATP6V1C2 KCNMA1 ACVR1C ENTPD5 ADRA1B F10 SOCS5 ALOX15B AOC3 MAP3K12 ATP1B3 CA8 ACSS1 CBS NME1 ASH1L CALML3 LFNG DNAH2 RAD54L MAML3 POLR2J3 PIGL SNAP25 RPL21 PIK3R2 DAO DUSP1 MCM7 SNRNP70 FGD3 GALNT6 ST6GALNAC3 OXCT2 CYP3A5 NCKAP1L MYH15 ABCB4 SGCG MOGS ADRA2A ECHS1 ITGAV FDFT1 WNT4 ATP6V1B1 MAPK10 PIGR GALR2 SNAI1 SLC18A2 AXIN1 CKMT1B ATP1B2 SNAI2 DNALI1 PFAS WNT5A DHRS9 CA12 TNFRSF4 SPTLC2 FUCA2 ACSL6 CTSZ CPT1A DAPK3 CXCL8 PDE11A TAOK3 ICOSLG PGAM2 ABCA3 WNT10B MECOM SQLE DPYSL5 PTGER3 GUCA1B SELP MC1R PFN1 CXCR3 RPL26L1 CCKBR CNDP1 NDUFB10 NGF PIK3CA C5 MAP4K1 LAMA2 HNF4A DLL1 VPS4A SYMPK NAGK IL2RG PDE4B PARD6G HYAL2 DAPK2 SULT2B1 ADCY7 SRC P2RX7 HMMR G6PC1 AGRN SETMAR NMUR1 EFNA4 FCGR1A BIRC3 STX12 AK1 CD8A PLAT POLE COASY MASP1 INPP5D ADRB2 SORD PRODH2 ATP2B2 LTC4S WWP1 NDUFS1 MMP7 GUSB HBEGF ACACB NAA38 CAMKK2 PTCH1 ANGPTL4 SERPINE1 PDCD1LG2 ACAP1 CD9 POLD3 PGP ARSA RASGRP2 DYNC2LI1 ACTA2 BLVRA TAP1 PDE6B CAT LTB4R PC PIGZ ITGB4 CARD9 SDHD ALAS2 VARS2 ATP6V1G2 OXA1L MAGI3 EPN3 CYP2C8 RPL24 H2BC9 ASS1 SEMA3D DGKA ITGAM C5AR1 PYGM CDC25B EHHADH NCF2 THBS2 PSAT1 SERPINA1 FLT3LG CHRNB2 CTSV EPHA4 HLA-A DNM3 PRLR CCS PLD2 AMPH CASP1 KLRD1 PLPP1 QDPR HLA-DMB BLM CHRNA1 IRAG1 CDKN2C ACHE NEGR1 SUCLG2 CPE NOS3 ARPC3 SHC2 ID4 AICDA ENPEP KRT18 STAT4 TICAM1 GMPR CD276 CYP2S1 CD44 ST3GAL4 ITGAX TNNC1 HIP1 IRF7 XRCC2 GRIN2A PYGL CNGA4 CTPS1 HLA-DMA NRG3 AKR1C4 SH3GL2 PHPT1 SC5D EXOSC5 PTGER1 CCL22 EHD3 POLR2J2 GNRH1 PLA2G4A FABP6 DUSP7 PLXNA2 PRUNE1 CCND3 CHRNA5 GCH1 EME1 MBOAT2 FMO5 AKR1C1 DNMT3B EPHA7 BEX3 CD68 GDA FGF18 PPP2R2C TGFB2 C7 CD80 FGFR2 SHISA5 ACP5 NLGN1 GNA14 CAV2 CCR7 AHCYL1 MYO10 MAGI1 IL33 CH25H PSENEN ANPEP NEFM FZD9 IL18 ALG11 DNASE2 ISG15 DCXR MAPK7 PANK3 ATP5PD CARD6 CD63 FGFR4 CACNB3 EDN1 MARCKS PIGH HCLS1 CYP2C18 AMH DHH TRPC1 RRAS IL6ST BUD23 GSTM5 MAP3K14 IL23A DUSP14 TYMS TNFSF12 ADI1 LAMA4 YKT6 UAP1 ALPL CYP7B1 GRK5 H2AC17 PLAUR AQR LPCAT4 DHRS4L2 PNP RAB31 PLCB2 GALNT3 FTCD CACNA1E MAP4K4 CDC6 C3 RPL37A AURKA NAT1 CYP11A1 TBXAS1 H2AB1 CCNE1 ROCK1 GALNT18 P2RY11 CCL3 PRKAA1 NRG4 EPB41L2 HHIP CDC7 PLCE1 KIDINS220 S1PR4 NT5M PTGS1 NOTCH4 RELB MAGOHB CACNA2D2 THY1 FCGR3A DAAM2 GGT1 RDH11 TAPBP CD28 GABRB3 INMT TAS2R20 FMO2 IL4I1 GZMA MYC PPP1R12B ITPA XYLT2 TRADD CAMKK1 ICAM3 FBXO2 MGAT4A CDH1 SFRP4 TNXB CCNA2 THOP1 GLS2 SOX17 RPL28 ITGA11 LYPLA1 MYH11 RASSF5 WNT1 INPP5J FOS POLD4 SGPP1 CEL GBGT1 S1PR3 MMP14 FBXO43 RFNG FOXO1 TAF13 PLIN1 FLOT2 PDE7A FPGS UNC5A GPAT4 B3GAT1 PAH HPGDS CHKA HLA-G MGST1 RPL35A THBD ELOVL2 ADCY5 HNF1A SULT1A1 RUNX1 CD79B ALDH3B1 NOS2 GAPDH CTSD POLR1C HSPA2 PDE8B XRCC4 LAMB1 SNRPB EZR CHST13 SPP1 TSLP PLCG1 PDE1B CDKN2A ATP2A3 NDUFA7 GRIN2D PYCR3 ATP5F1D SPRY3 ALDH1A1 LCAT AVPR1A POLL TK2 GADD45A ITGA2 PGLS DNAI1 CPEB1 TRAF1 PLXNB1 TBL1X CYP2D6 AQP3 RET PRKAA2 GALNT5 DVL2 VANGL2 TUBA8 FGF1 TGFBR2 CA9 CEBPA TFPI TFAM SGCA LTBR VAMP7 PIK3AP1 KLHL13 CCL23 MGRN1 GMPPA HIBCH GABARAPL1 HLA-DQA2 CACNA1D ABCD3 PLA2G2D CA4 PTPN7 IDUA NEFL DMGDH OAT SLIT2 AASDH EFNA5 HRH1 FTH1 ATP1B1 IL6 CA5B IL10RA SSTR2 GPX7 LPGAT1 ITPR1 GRAP2 SELE HLA-DRB1 CYP51A1 GSTT2 PTH2R IL20RB CLDN4 PFKFB4 ABCC4 PLCB3 BHMT PLA2G15 SOD2 UBE2E2 RDH5 BLVRB NTF3 ST6GAL1 EDAR GRIK5 CYP19A1 UCKL1 GHR HERC3 SH2B1 RARA ASAH2 COX6B2 PDE1A B3GALT2 PCK2 PRPS2 DLL4 MBOAT1 H2AC25 PTGIS ITGAL ENTPD2 BCAT2 TIAM1 CD164 H2AC11 TYROBP SPRED2 CHST11 TNFRSF10C ENO2 GRIN1 LHB PIK3CD DDX3Y MCM2 LDLR DDIT3 CLDN11 AQP4 PDCD1 DCN HEXB ALOX12B GALNT11 CDKN1C RPLP1 PRKG1 WNT11 PRDX5 TNFRSF10B HK3 ROBO2 SCP2 SH3BP2 LIPG NOTCH3 TNFRSF25 SERPING1 CCL15 PPM1B LTA APOE IQSEC3 CKB EXOG CACNB1 AZI2 PMS2 CNTN2 CNTNAP2 BTK UQCRFS1 RPL18A BDNF STON1 VTN CXCL5 PDE10A CPT1C PMM2 HCST CXCL13 STAG1 PDE7B ATG4C ST3GAL5 ACAT1 XCL1 OLR1 MAPKAPK3 RASGRF2 ARPC1A GNAI1 PIGK SCD CYP3A7 ACTG2 C1QA GLUD2 HTR2B SSBP1 LRAT LSM7 SLIT3 CYP26B1 F8 GNB2 DGKQ B4GALT7 ESAM NPAS2 ENPP6 SLC25A17 TLR3 SESN3 TAF7L PTPN6 TAT BAX ZAP70 SF3A2 RPLP2 TYMP ARHGEF2 CSF3R PTGIR LAMB3 CTF1 HHEX GPAT2 CYB5R3 TUBA1C PRKAB2 FABP5 CD74 NADSYN1 TKFC LPCAT3 MAN2A1 DTYMK TALDO1 SEMA7A HEMK1 PAFAH1B3 ACADSB ITPR3 NEFH ZFYVE16 UBA7 XDH DDC NME3 CREB5 RPLP0 CPA3 CTNND1 AR TAS2R14 NTRK3 DSP PLAU PANK1 L2HGDH EPHA1 HDC PLA2G7 TXK LAMC1 CYP3A4 ACSL1 FCGR2A MPG LIG1 RPS2 GNPTG CRLS1 VPS25 PEX11A TPP1 IGFBP3 SKP1 HNMT INHBC CD72 ETS2 GPR37 SH2B2 TAF2 CACNB4 NME2 CASP8 NOD2 GRB2 EPHA3 DES FADD MSH3 PHKG1 C6 BMP8B F2R UPB1 IDH1 SIPA1 ZFYVE9 ATP5MC1 NUDT12 PTCH2 DGUOK CD244 ACADM JAK2 UBE2I MVD GAD1 HGF CASP7 FZD2 CCR9 KIT C8G ENTPD3 DCTN2 ADCY1 BCO1 CXCL6 LAMA1 ATP5ME TAOK1 GTF2H2 CHMP2A ADORA3 CLDN3 CHST4 CYSLTR1 CYP46A1 ZBP1 GNA11 TPM2 ASNS PKM PPP1R1A AGXT2 INHBA B4GALNT1 WNT6 PSTPIP1 RPL37 PSME2 RDH12 EIF4E CDH3 PLXNA1 FZD1 B4GALT5 ADH1B TLN2 SERPINA5 CXCL3 CHPF AMY1A PRKAG2 TXNRD1 SV2B ABCB8 GNAO1 FLT1 ARHGEF1 HSPB1 TNFRSF6B B4GALT4 ACOT1 GRM5 PFKFB1 ACSL3 HLA-DPB1 CACNA2D1 CYP8B1 ATP5F1A AVPR2 EFTUD2 ACP3 AKR1B10 NT5C3A RPL36 POLR2E IDH2 WEE2 VEGFD RPS6KA6 CTBP1 CHEK2 GSTK1 SEMA3G DLL3 ABCA4 VAMP2 GCNT4 RPS8 ALDH4A1 PF4V1 CSGALNACT1 RUVBL1 ZYX VAV3 H4C11 IPMK GFUS GGA1 WEE1 ABCB6 AGT ALDOA RPS15 ABO RAD23A IDI1 AHCYL2 ACADVL SREBF1 IRS1 STX10 EPX CCR1 UGT1A6 UPRT PRKCE CD3D GPX4 ENGASE IL18RAP ERBB3 SLC8A2 STX3 TSPO RPL18 GATM MYL5 PHKA1 H4C5 TLR4 HPD WASF1 P2RY14 MYL3 KLHL9 ABCA1 KCNMB4 AGAP2 GTF2H4 STX1A C1QB GLO1 GADD45B ACAP3 MBOAT7 PEX19 AMD1 GPX1 PINK1 MYL11 VNN2 ALDH1A3 GUCY2D CD27 RDX CYP1B1 SLC8A1 H2AC8 DGKD ARHGAP5 NCAM1 THRB FASLG CSF1R PLCD3 PFKFB3 POLR2I ODC1 A4GALT DECR2 F13A1 HS6ST2 BIRC5 PARN AGMAT HTR7 PSMB10 BHLHE41 CAD RRM2 ETS1 CD8B DUSP6 MTHFD1L RXRA BMPR2 PLCB1 SMO ARRB2 ITGA9 CD247 SPRY1 PIK3R3 PML RASGRP1 MGAT4B TACR1 ITGB8 CD34 GLI2 RFC2 FGF17 ACSM1 TKT LPCAT1 BMP7 RFK DHDH CKM CYP4F3 NEDD4L ITGA1 RNASEH2A MCEE DNAJC6 GALM NCF1 HLA-DPA1 LTB LIPE PERP CCL4L2 GSTA1 DKK2 TNF ALDOB PDE9A FGR ITGA10 REST MRAS PPP2R1B SPIRE2 CAMK4 DUSP2 ATP6V1H MET PNPLA3 STAT2 EXOSC1 EPHX1 B3GNT7 GALNT12 CHMP6 SLC27A2 PTGFR EREG GPD1 C4BPA ITPR2 MDM4 RPL35 GK SOAT1 RHOH MPDZ CYP21A2 CREB3L1 MNX1 CAPN1 AMACR COX6A1 TBKBP1 HSD17B2 SSH3 HS3ST3A1 ACSL5 AIM2 SFN SCD5 CTSC VCL FPGT ATP6V0D2 HACD2 SORBS1 AQP7 IMPDH2 PKLR PDE5A ARG2 ALG1 KYNU CA2 CGN LEPR CACNA2D3 SPRY4 CHRM5 GRM6 EPHB3 GIPR MVK AGTR1 EARS2 NPC2 CD38 ASAP2 FAU FUT2 CCL18 RAC2 GYS2 VCAM1 BCAR1 H2AX PLXNA3 PGS1 SGMS1 CTSK AKR1C3 CD4 SRM MAGI2 CLDN1 GALNS TYK2 GGH INSR PAK6 B3GNT2 SFRP1 CDC20 FUT1 ANAPC11 GDF7 ABAT MICB FLCN PAX8 PTGDS PPP2R5E SYNJ2 RAMP3 B3GALT6 CD40 FZD10 CYP17A1 SEC61G UBE2NL PRKG2 P2RY1 RPL27 THBS3 TRIP6 HLA-C E2F1 MAP3K11 PISD GUCY1A2 CCNB2 IL3RA CACNG4 RPL32 IFNGR2 SMUG1 PCK1 TIRAP CTNNB1 ABCG5 PGAP1 ACSM5 SH2D2A FCSK TAS2R4 ATP5F1E AMY2B WAS KCNJ1 IFNLR1 TTN SLC27A1 LPAR2 GPR83 CX3CR1 CD1A MCM5 DPM3 ATP2A1 ATP5MC2 MMP9 PRG2 STX1B LAT SMPD2 RPS6KA2 NGEF PRKCQ IQGAP3 HSD3B7 NKD1 B4GALT6 F11 ADRA2C CHIT1 SELPLG GALNT1 COL4A1 TNFRSF18 PLTP VNN1 ARAP3 ADSS2 POLR2J CCR3 PLA2G6 RPL29 FGF7 LAPTM5 CCL14 ALAD ITPKB PYCR1 FN1 DAAM1 CHRNE TNFSF13 NT5C TJAP1 APIP GDF6 WNT10A INHBE CREB3L3 TUBA3D POLE2 SYK GRIA3 CXCL2 NDUFA3 ADH1C CCL21 COX4I1 PKMYT1 SNRPA MTOR EHMT2 CLDN16 CDK5R1 IL20RA RPL22L1 IL2RA HLA-DQB1
